Gene lists read by software from the paper's tables and supplementary files (Rummagene). Names were converted to human gene symbols, whatever the organism studied; row order is not kept.

Genes (6): ARRB1, ITGAL, MPP1, PLEK, RAC2, STOM
Column: 41698_2025_973_MOESM1_ESM.pdf-3-Gene

Genes (11): AAAS, CYBB, EPB41, GNAI2, ITGB3, KRT18, KRT19, LITAF, MRPL1, SF3B3, TRA2B
Column: 41698_2025_973_MOESM1_ESM.pdf-5-Unnamed_6

Genes (11): ANK1, CAVIN1, EVL, HDAC9, JUP, LCK, LCP1, LY75, NUP58, NXF1, WIPF1
Column: 41698_2025_973_MOESM1_ESM.pdf-6-AMPD

Genes (12): EPB42, FARP1, GNB4, HDGF, ITGB2, RBM4, RHOG, SPTA1, SPTB, SRSF1, STAB1, STX12
Column: 41698_2025_973_MOESM1_ESM.pdf-7-SRSF6

Genes (9): DAP3, DLG1, ELF3, FCN1, HCLS1, MDH2, PTK2B, PUS1, VDAC1
Column: 41698_2025_973_MOESM1_ESM.pdf-8-LGMN

Genes (9): CA1, CDH1, CLIC2, DMTN, FUS, IL16, ILF3, NPC1, UGP2
Column: 41698_2025_973_MOESM1_ESM.pdf-9-MIX23

Genes (10): ADA, CAT, CSTF3, GGA2, HSPA9, NCBP2, PLIN2, RB1, S100A1, STX7
Column: 41698_2025_973_MOESM1_ESM.pdf-10-LUC7L

Genes (10): DEF6, ECI1, GRB7, HBB, KIF13B, PHB2, PKP3, PLEKHM1, PTPN6, SRSF2
Column: 41698_2025_973_MOESM1_ESM.pdf-12-CASP1

Genes (11): BLVRB, BUB3, DPYD, LIPA, NUP98, PCM1, PNN, PRPS1, SF3A1, SRSF7, TNPO2
Column: 41698_2025_973_MOESM1_ESM.pdf-13-ALYRE_F

Genes (8): ADD2, ALAD, ANXA9, CAP1, EIF4A3, HBD, NAGK, VIM
Column: 41698_2025_973_MOESM1_ESM.pdf-14-PCBD1

Genes (9): BAG1, DTNA, ERH, FHL1, G6PD, HIBCH, PRDX5, SFPQ, VASP
Column: 41698_2025_973_MOESM1_ESM.pdf-17-CDK13

Genes (9): APEX1, C1QA, CIT, CYC1, EHD1, GPHN, MMP9, NELFB, PPBP
Column: 41698_2025_973_MOESM1_ESM.pdf-18-LSR

Genes (10): C1S, EPB41, FASTKD4, MPO, OSTC, OXA1L, SORD, STRBP, SYK, WASL
Column: 41698_2025_973_MOESM1_ESM.pdf-19-YPEL5

Genes (12): C1QC, CETN2, FBP1, GNAI1, LONP1, MCM6, MSN, NCBP1, PMVK, SDHD, SRP9, XPO1
Column: 41698_2025_973_MOESM1_ESM.pdf-21-CD36

Genes (10): AUTS2, CDC5L, DHX15, MMP8, MRE11, NME1, PRDX2, RAE1, SSB, TPM3
Column: 41698_2025_973_MOESM1_ESM.pdf-22-RBM14

Genes (10): CAPZB, DDX21, GPD2, HP, LRIG1, NFKB1, POLD2, POLR2A, PRB3, RNMT
Column: 41698_2025_973_MOESM1_ESM.pdf-23-SRXN1

Genes (10): CAST, CCNK, CSTF2, ERBB2, GNG2, IKBKG, LYN, MRPL9, UNG, VWF
Column: 41698_2025_973_MOESM1_ESM.pdf-24-GEMIN_4

Genes (10): BIN1, CDH3, CDK9, G3BP1, PCBP1, PDHA1, PDHB, POLD4, SOS1, UBA2
Column: 41698_2025_973_MOESM1_ESM.pdf-25-Unnamed_6

Genes (12): ACSS2, BAG3, CASP8, CD38, CLPB, DCTN1, EDF1, MCM7, PNPT1, REPIN1, RHOG, TJP3
Column: 41698_2025_973_MOESM1_ESM.pdf-27-HEXIM

Genes (12): GCLC, GMPS, IDUA, LSM7, LTBP1, PDK2, PKP2, RAP2B, SP110, SYNC, TRIM2, UBE2I
Column: 41698_2025_973_MOESM1_ESM.pdf-28-PEX6

Genes (12): A2M, ACTR3, CD2AP, DAB2, F9, IMMT, NF2, NFS1, OPA1, RTN1, SET, STAG1
Column: 41698_2025_973_MOESM1_ESM.pdf-30-HMGB_3

Genes (11): CA2, CAV1, FKBP5, GSK3B, HTRA2, ITGA7, PTRH2, PYGL, RPLP0, STBD1, TOP1
Column: 41698_2025_973_MOESM1_ESM.pdf-31-RBPJ

Genes (8): ARPC2, ATAD2, CSK, ITGA3, MCM2, MCM3, PPA1, RPS14
Column: 41698_2025_973_MOESM1_ESM.pdf-33-UBA7

Genes (10): DARS1, DST, IDH3B, LTF, MCM5, RAD50, RPS12, SIRPA, SOD3, SRP14
Column: 41698_2025_973_MOESM1_ESM.pdf-36-Unnamed_6

Genes (9): ACP2, ACTA2, CAP2, DES, LLGL2, PDP1, PYCR1, RPL22, RPS19
Column: 41698_2025_973_MOESM1_ESM.pdf-39-PEX11_B

Genes (9): BLVRA, CD14, GCA, IGF2R, MGST1, RPS3, RPS3A, TBXT, THBS1
Column: 41698_2025_973_MOESM1_ESM.pdf-40-CTCF

Genes (12): ACTR2, CD209, CHPF2, FDXR, FEN1, FHL2, GNAI3, NUCLEOLIN, RRAS, SMC3, SMC6, TCOF1
Column: 41698_2025_973_MOESM1_ESM.pdf-41-TCEA1

Genes (8): ACSL1, AKAP1, APOD, ARPC3, CD48, GRK2, PTPRJ, TOP2A
Column: 41698_2025_973_MOESM1_ESM.pdf-42-Unnamed_6

Genes (10): COQ9, DBT, EI24, FKBP4, GGH, MGLL, MON2, MYL9, PRDX3, RHOB
Column: 41698_2025_973_MOESM1_ESM.pdf-43-GBP2

Genes (10): ARL3, BPGM, EXT2, FGA, FGG, FH, NFYB, RBX1, SRP19, UCK2
Column: 41698_2025_973_MOESM1_ESM.pdf-44-Unnamed_6

Genes (8): ACLY, ETF1, FBN2, FUT8, MYLK, PAIP1, RPS6, SQLE
Column: 41698_2025_973_MOESM1_ESM.pdf-46-EXOS_C9

Genes (11): AHCY, COG2, DLST, EIF4A1, FUCA1, IDH2, LTA4H, MSH2, PNP, RPS10, SHC1
Column: 41698_2025_973_MOESM1_ESM.pdf-50-ATP6V_1E1

Genes (11): ABCF2, BANK1, CAB39, CD63, CRYZ, CTSH, GPX3, LMNA, NNT, PTPN1, SFN
Column: 41698_2025_973_MOESM1_ESM.pdf-52-GM2A

Genes (10): AOC3, DHPS, DR1, G3BP2, KRT1, LIG1, PSAT1, RBBP7, SCP2, TPM1
Column: 41698_2025_973_MOESM1_ESM.pdf-54-CNOT_2

Genes (8): CD59, CS, DKC1, ELF1, GDA, MTIF2, PTK2, SKP1
Column: 41698_2025_973_MOESM1_ESM.pdf-55-COL6A_3

Genes (12): ARRB2, ASF1A, BPNT1, CPB2, GNL3, MFN2, PA2G4, PGD, PIGR, POLD1, RPA2, TST
Column: 41698_2025_973_MOESM1_ESM.pdf-56-UQCR_H

Genes (11): CAD, EGFR, EIF4E, IDI1, JUN, LMNB1, PEX19, RFC3, RPS2, TLE1, TRAF2
Column: 41698_2025_973_MOESM1_ESM.pdf-57-COX7

Genes (10): ATG4B, BCAM, DUSP3, MCEE, MPG, PDAP1, PF4, RFC2, TPI1, WFS1
Column: 41698_2025_973_MOESM1_ESM.pdf-58-Unnamed_6

Genes (10): ACOX1, CAVIN1, EIF2A, ETFA, ETFB, HPGD, PCLO, PFKP, SPR, XPO7
Column: 41698_2025_973_MOESM1_ESM.pdf-63-AKAP1

Genes (10): ADD3, AVL9, CDH2, HADH, MID1, PAICS, PFN1, S100A1, SMS, UQCR11
Column: 41698_2025_973_MOESM1_ESM.pdf-66-IDH3G

Genes (10): AFF1, FARSA, FOLH1, GSTK1, KPNA2, MAP2, NXT1, PCNA, PTGR1, SCAF4
Column: 41698_2025_973_MOESM1_ESM.pdf-67-PPOX

Paper: PMC12170838
